Paper: PMC11106924
Source: Rummagene, which extracts columns of genes from supplementary tables. Genes are given as human symbols even where the study used another organism, and not in the table's order.

Column: 12864_2024_Article_10417.nxml-Table_1-Primer_target
Genes (7): ADAM15, ALDH7A1, DROSHA, GAPDH, MAN2C1, PPIA, SLC67A1

Column: 12864_2024_10417_MOESM2_ESM.xlsx-res_sig_biomart_final_CHEM-Unnamed_1
Genes (57): ADAM12, ADAM33, ADAMTS10, ALDH7A1, ARC, ARHGEF33, ATXN7L2, AVIL, AZIN1, BRSK1, CCDC91, CDC50B, CHM, CTDSP2, DENND2D, DNAH3, EGR4, FAABTP, FLNC, FOSB, GNAO1, GPATCH2L, GPHA2, GPSM3, HOXA10, IFT38, INPP4A, IQGAP2, IRF8, MAP3K12, MAPKAPK3, MFSD6, NOTCH4, NPR2, PDYN, PTPRN, RAB4A, RAMP2, RELL2, RNF144A, SBSN, SEL1L, SIGLEC1, SLC28A3, SLC4A3, SLC6A5, SLC9A5, SMAD7, SNTB1, SRSF6, STAC2, SYDE1, TACSTD2, TANC2, TGM3, UGT8, ZBTB42

Column: 12864_2024_10417_MOESM8_ESM.xlsx-SE-Unnamed_3
Genes (16): ADAM15, AKAP9, HYCC1, LRRFIP2, NR2C1, RPL6, SAFB2, SDR42E1, SLC15A4, SLC67A1, SLC6A7, SMTN, THUMPD2, TM6SF2, TMEM212, ZNF862

Column: 12864_2024_10417_MOESM8_ESM.xlsx-A5SS-Unnamed_3
Genes (20): ADAM15, CYP2U1, DOT1L, FBH1, ITGB1BP1, LTBP1, NELFCD, OSBPL9, PACSIN3, PALM2AKAP2, PHF10, RASSF1, SGSM2, SH3BP5L, SPRED3, THAP7, TRAF3IP2, VEZF1, ZFYVE27, ZNF133

Column: 12864_2024_10417_MOESM8_ESM.xlsx-A3SS-Unnamed_3
Genes (30): ABLIM3, ADAM15, AGAP3, ANKRD10, ARHGAP17, ATP13A1, CHD4, CIBAR2, COLGALT1, COPS7B, DDX17, DHX16, EIF2AK4, GDPD5, HIP1R, JMJD4, NADK, NDUFS7, PLCD3, ROBO1, SAFB2, SEC16A, SIPA1L1, SLC5A6, SMTN, SUPT20H, THAP7, TYK2, UBR2, ZNF862

Column: 12864_2024_10417_MOESM8_ESM.xlsx-RI-Unnamed_3
Genes (92): ABCC10, ACD, ACVR1, ADAM15, AFMID, AMIGO3, AP3S2, ARVCF, BAP1, BCAT2, BCL6B, C12orf43, CAPS, CEP295, CLBA1, CLK2, COPS3, CPXM1, CRAT, DCAF15, DDX51, DENND4B, DPP9, E2F4, EPB41L3, ERC1, FHIP2B, GALT, GDI1, GPSM3, HNRNPDL, IFI44L, ITGA2B, JMJD4, JPH4, KDM1B, KDM5C, KIF12, KLC1, LENG8, MAN2C1, MBD4, MINK1, MLX, MUS81, NAV2, NELFCD, NOTCH1, NUP93, PER1, PLD2, PLEKHM1, PPP3CC, PRR7, PSMD7, PTPN23, RFX2, RGS19, RHBDF1, RIPOR1, RNF185, ROBO4, RORC, RPH3AL, RPTOR, S100A5, SEMA6C, SERAC1, SGSM1, SMTN, SPRED3, SSH3, STAC2, STAC3, STRIP2, STX3, SULF2, TDRD7, TIMM21, TMCO6, TMEM184B, TOM1, TSPAN6, TUBG2, USP19, VPS26B, WDR76, WRAP73, ZC3H3, ZDHHC8, ZNF445, ZNF76
